Paper: PMC11831233 (part 7 of 20)
Gene lists read by software from the paper's tables and supplementary files (Rummagene). Names were converted to human gene symbols, whatever the organism studied; row order is not kept.

Column: NIHMS2052781-supplement-5.xlsx-LNCaP_10kb_1282_QII_genes-LNCaP_10kb_QII_genes
Genes (1268): LYPLA1, OLA1, CKAP4, SMIM15, TRAPPC8, DHRS7, PDCD4, C12orf43, URM1, PNO1, C9orf40, TRMU, SS18, EXOC5, NDUFB3, OSBP, ATP5F1C, RBM25, POLR3B, NUP42, GTF2H1, RPL10L, NDUFA12, HELLS, GATAD2A, ARF4, PNP, CDC42BPB, IQSEC2, NIPA2, IFFO2, XPNPEP1, ZNF566, UTP18, ZFAND2A, ACTR1A, RRN3, PANX1, SPRYD7, GYS1, PHAX, RIGI, SEC61G, VCL, FAM107B, KHSRP, PAGR1, TMEM126B, EOLA1, GLOD4, DCTN5, MOCS3, AFG3L2, CD320, ZNF398, USP8, ZC3H15, MRPL21, PIP4K2A, NDUFV3, IFTAP, ARFGAP2, FBXO42, CCNT1, UBAC1, EIF4A3, ZNF100, HDGFL2, INTS10, RANBP3, ATP5MJ, PAK1IP1, PNPT1, TDG, SSR3, IMMP1L, CBY1, PEBP1, CIAPIN1, ZNF593, AP2A1, DENR, MRPS12, IBA57, BCL2L1, EPS15L1, CLPB, PRMT2IP, EXT2, RNFT2, C6orf89, ZXDC, NDST1, PSMG1, NEDD8, ZCCHC9, MCM4, NAIF1, SMC1A, RTCB, SCO1, WHAMM, USP15, TIMM8A, KDM4B, AAGAB, DUSP3, HNRNPD, FH, TTC8, SEPHS2, COMMD5, PRPF40A, MRPS23, HLCS, DCAF4, MRPL45, SNX17, MPC2, COBLL1, NOSIP, ISCA2, MRPL15, ABHD5, IMPA2, REV3L, HARBI1, BTAF1, LSM4, STK25, GALNT1, CNOT2, STYX, CHAMP1, H2BC15, MTMR2, BOP1, S100A11, ACO2, GHITM, LMAN2L, CLTA, CISD1, ZNF322, HNRNPK, ATG101, CHCHD3, ZNF726, APOL2, TIMM10, MRPS16, TRIP11, CNOT7, LRRN1, UBR5, ANAPC7, VPS18, DGKQ, SURF2, ITGB1BP1, CDS1, TLN1, MTOR, VKORC1L1, CNBP, KARS1, UQCC4, ZNF107, HOGA1, ABRACL, NOMO1, BCL2L13, VPS26B, ZNF408, CAPRIN1, AMN1, DDB1, COPS6, FNDC3B, POLRMT, HNRNPDL, DHX34, FXN, PRKCZ, IPPK, PSMB3, ABCC4, RAE1, SRP68, CCT8, KCNN2, SLC30A5, ANKRD11, COA7, HSPH1, GSS, NRBP1, ATG12, AKIRIN2, CSKMT, MARVELD1, NOL6, CAT, TRIM33, SRFBP1, SESN1, RAN, TXN2, RABAC1, ELP4, UBE2S, PRKAR2A, UGT2B28, YOD1, GPR158, GLE1, NSUN2, TNFRSF10B, IPO7, MTRF1, PPP3R1, DNAJA2, WASHC5, TGS1, COX15, SNAPC5, PPA1, C1orf116, RNH1, UBXN2A, NECAP1, ATMIN, PDHA1, MAN2B2, DIMT1, SRPRA, TMEM167B, VPS35, NOLC1, KANSL3, APBA3, RWDD1, EID1, NFIL3, CLCN7, PDCL3, PHKB, NKX3-1, FNTA, KIDINS220, NAA38, TAOK3, RPRD1B, CISD3, HSPA4L, RPTOR, APTX, RUNDC1, TMEM267, PLA2G4F, ZNF431, FAM47E-STBD1, NFIC, TSC22D2, COQ10B, MED17, LPXN, ETFBKMT, RCC1, NDUFAF1, COQ7, TBCC, TSR2, GLRX2, FBXW5, AFG1L, NOP56, HDLBP, CLPP, ATP6V1F, CLPTM1L, ZNF174, TP53INP1, ELK1, GNB2, ST3GAL2, GRB2, ZNG1F, PSMC4, DPF2, ICMT, NPRL3, ZNF142, R3HCC1, WASHC2C, CEP350, ZNF239, TBC1D17, CDYL2, SACK1H, GRPEL1, CYB5B, GLMN, LTO1, SRP54, ATP2A2, F2RL1, AKIRIN1, PPP6R2, GATD1, BEND3, EEF1AKMT1, GPATCH1, MMAA, PLEKHG3, MAGEA3, DCTN4, PHLDA3, UCHL5, TXNRD1, ETFRF1, NOP16, RAB10, PCYOX1, TCOF1, HIGD2A, LYSMD3, PARVB, PUS7L, HACL1, PSMB5, GCN1, FARSB, ARMC7, AGTRAP, HECTD3, TMCO1, LPCAT3, EFTUD2, DDX56, MESP1, NSFL1C, QRSL1, TOMM70, HMGB1, AGAP3, PAPOLA, CRK, NIFK, MRPL57, MRPL17, HK1, UBP1, USPL1, MFN1, PDAP1, ASH2L, HSPA9, PARP11, PARG, PAK4, CCDC85C, USP33, APBA2, RXRA, KRT10, ZNF613, FAM177A1, ANKEF1, FANCL, TPP1, PLEKHJ1, RHOD, GRINA, PSME3IP1, GLUD1, USP2, ATAD3B, NOL11, ARRDC1, TIGAR, YAE1, DDX19A, PSAP, HS6ST1, SNRPD1, AP1AR, RNASEH2C, ACP1, SESN2, HSPD1, RIOK2, POLR3A, ATP6V1G1, SPPL3, EEF1A2, KANSL2, SH3GL1, ZNF30, MAPK1IP1L, ZFP91, GRHL2, UTP20, ZNG1A, QNG1, COMMD9, AIFM1, SMPD2, EXOSC3, NAA20, FAN1, RUMY2, UBE3A, SOCS2, NOM1, PDHX, TMEM138, PELO, SRGAP1, TXNDC16, ISG20L2, FASTKD1, ALPK3, SRP14, CLASP2, NIP7, GTF3C1, FAHD1, MTPAP, SLC39A3, MYO19, RIPK1, DNAJC30, PPCDC, USP10, EVPL, CD81, DDX24, NF2, ESYT1, EPPK1, FBXO33, CDC42BPG, DDB2, MRPL58, RAB9A, GAMT, SNX11, ARFGEF1, PPP1R10, ATOX1, ACOT9, HNRNPL, ABCE1, STX4, NSDHL, MZT2B, DNAJC9, PDSS2, PPP4R3A, MKLN1, FBXL17, NOMO2, GTPBP4, SON, CCDC90B, SYMPK, COPS3, COA4, EIF1AD, NCAPG, COX5B, NUP54, CENPN, XXYLT1, ACAD10, TUBA1B, NCAPD3, EIF3B, GIGYF2, CUTC, BRD3, CDC25A, SMG9, PTPA, GCLM, TMEM248, C1orf174, SBNO1, PSMC3IP, PRPF38A, SNAP29, DHX16, STARD10, CRLS1, UBE2N, ZNF441, MRPS11, LAMP1, CNOT9, PTGES3, SUPT6H, TBPL1, CLTC, ADISSP, FZD1, XTBD1, RPS10, SWI5, P3H4, TMEM50B, ARHGAP45, JAGN1, ATP2B4, DIP2B, DEXI, IER5, METAP2, ATP5IF1, BTF3L4, SLC25A11, MAP7D1, FADD, SLC35B4, PLEC, ZWILCH, TFE3, GTPBP10, ZNF433, BLMH, NACC1, ADH5, OIP5, CHTF18, KIF20A, STT3B, BLOC1S4, P4HB, TXNRD2, NDUFAF3, CNDP2, SIPA1L2, DNAJC21, SRSF3, RBM17, GUF1, SEC24B, DHX29, ACTN1, TRMT10C, MFAP1, RNF7, SYAP1, KEAP1, RBM8A, MAPDA, SLC29A3, NLE1, SF3B5, SEPHS1, ZBTB35, PUS1, SHMT1, MAP2K4, PSMC5, FAF2, RNASEH2A, OXA1L, PRPF6, MMACHC, ERH, WWP1, SMAD1, EEF1E1, TIMM21, CDH1, ACP2, BLNK, TAF8, DTX2, MYL5, LAMTOR5, LTAP1, SLC39A6, ZNF800, TMEM97, ZNF721, HIBCH, NAPA, COMTD1, ARPC2, MRPS28, WIZ, ARHGAP5, ABHD18, CCZ1, KPNA4, THNSL2, OXLD1, MTHFD1, GSPT1, MEA1, FASTKD4, ABCF3, TARDBP, TMEM201, ARHGEF2, RAB21, C6orf62, ATP23, DNAJC2, LCMT2, NFX1, CCT2, CDK4, FBXW2, PDIA3, MYL12A, REXO2, MPV17L, RABIF, PRDM15, UBE2E2, ZWINT, SNIP1, CLPX, SRM, NCOA4, SNRNP40, ING1, STRN3, PANK2, ESF1, TMEM116, WDR5, ENDOD1, PXN, ZNF493, UBE2K, PHC2, MFSD8, COPS4, CASZ1, MTHFR, YARS2, ATP5MK, PELP1, HADHB, DSG2, SP2, HSDL2, CCNQ, PABPC4, GNB1L, ZDHHC24, YJU2, FBXL22, LMF1, SZRD1, CYB5R1, MRFAP1, PON2, HSPA8, SLC22A5, SNRNP48, FAAP100, DLD, UXS1, VMP1, EVI5, GAK, ANKRD13C, METTL2B, BTG2, MPHOSPH6, GLRX3, SKIC8, EIF5, EXOC7, ARPP19, RCC1L, GPN2, DCP1B, SETD3, FAM3C, NCLN, RREB1, NDUFA9, LIMCH1, USP18, STMN3, CHCHD10, AIMP2, ABHD17B, LSM14B, SNX2, TMEM167A, CPPED1, FOXP4, TMEM250, USP20, SLTM, ATP5PB, MON1B, ZNG1E, GDI2, COPRS, MUC20, HNRNPF, ZNF736, SMIM29, LSM7, MICU2, SUPT16H, ATPAF1, CITED2, PRPF4, DNAAF5, RRP9, AFG2A, TMED3, COLGALT1, AKT2, UTP3, MTRFR, DLGAP4, SYF2, SELENOS, SPOP, CCT3, TSPYL1, AP1M1, TTC21B, MME, CHORDC1, ZNF688, SLC25A38, RRS1, PEX14, TESMIN, ME2, UBE2D4, NAT9, DHFR, DRAP1, PLPP5, C2orf69, ILF3, SRPRB, OSBPL2, RECQL, NOL10, ZNF652, TXNDC12, BYSL, ARHGEF12, TMEM33, ARL2BP, ANKRD28, AP1S1, SLC29A2, MAD2L2, EXOSC4, HIF1AN, IPO11, POLM, SHOC2, PGM2, TUBGCP2, DNA2, PDCD11, DNASE2B, DNMT1, ABHD4, CDC27, LTN1, RRP1B, BANF1, TOP3A, RBBP4, AAAS, DBR1, MDM2, ARHGDIA, LYN, SLC25A39, NELFA, MAGT1, ARHGEF37, PRMT2, PSMA4, BCDIN3D, INO80, MSANTD4, CEL, M6PR, FAM229B, ZFAND5, USP9X, SLC9A2, PARN, PCYT1A, GALNT10, MED11, SLC25A13, GEMIN5, PAG1, ATP5F1E, MAOA, BZW2, MEPCE, STAT1, TRIM27, ZNF326, SRCAP, EEPD1, MRPS33, MFSD12, H2AZ2, JMJD4, PPP6R3, PNN, CHMP7, IFNAR1, USP38, INTS8, DPM2, RPS19, SRSF2, ZNF577, EXTL2, GTF3C5, RINT1, CYREN, XRCC5, SCRIB, EMC3, CCN1, CDK9, BRK1, SLC38A7, EHD4, TRPM2, MRS2, PRDX2, GNG5, TRMO, LIMK1, CWC15, NARS1, ACTR10, PDRG1, POLR1A, RASSF7, RBM3, SRRD, GNAI3, FUNDC2, LIAS, NDUFA2, SEC23IP, BTD, RMI1, RAB18, MAP2K2, MRPL36, USP11, SEC31A, MBOAT2, ERRFI1, FBXO31, CTU1, ASCC2, AP2S1, FECH, VCP, FLNB, NOMO3, CALD1, NAA60, DHCR24, ADO, TARS1, DNM2, THAP4, PPIL2, GOLGB1, RAD51C, LMF2, LAS1L, MAGI3, ZFPM1, STXBP5L, SPCS3, COPS5, UNKL, NUP155, DERL1, GOT2, PTBP3, BMPR2, HNRNPA0, TRIM3, OSTF1, TUBA1C, DNAJB9, GART, NUP214, SPINT1, MRPS18C, SC5D, ICA1L, CIAO2A, TRNAU1AP, GBA2, FAM216A, IL6R, C6orf120, SLC3A2, IQCB1, EPN1, TPCN2, UPF1, USP54, TEDC1, TK1, SLC37A4, ZC3H4, CCDC124, MYH9, RPS27L, BFAR, RSL1D1, IRAK4, MYO5A, PTDSS1, KMT5B, CHD7, RANGAP1, TRIM35, AFF3, PHF8, SLC66A2, TMEM203, KLHL26, CSTF2, SELENOI, MTFMT, MCM7, TMEM179B, SSH1, TRIR, MRM3, PPAT, ELP5, TIMM50, FYRD1, PHB1, RPAP3, FAM86B1, RNF126, TMEM18, TIGD6, LRRC61, PRPF39, BRD4, PABIR1, RAB35, VAMP7, TOMM40L, DCAF11, MRPL27, AKAP10, MTMR12, EIF4E, ZC3H13, SLX9, PPM1D, CHCHD4, EXOSC1, NDC80, PPP2R5A, HAUS2, ZFP82, DNAJC7, EI24, GEMIN2, SMURF1, ALDH16A1, SPAG7, TFAM, RPP38, THOP1, KIAA0319L, TRA2B, MSL2, PEX2, LIMS1, C9orf85, EEF1D, PPIF, MAP1LC3B, AK1, PARP9, SEPTIN7, LYRM7, TRAF4, COX18, DIS3L2, TERF2, IMP3, CASP3, DYNLL2, ANKS1A, PPP2R1A, CEP55, YTHDF1, MEGF9, RC3H2, ABHD11, MRPS35, ZKSCAN5, PMPCA, KLHL21, PYM1, MUTYH, HACD3, HSPA1B, EIF3I, DAPK3, SWSAP1, LAMA3, GARIN5A, ATP5MC1, TIMM8B, TFG, APEH, HSP90AA1, RAB11FIP2, PQBP1, COX6A1, IRAK1, PAFAH1B1, EMC8, NRP1, NUCLEOLIN, TRIM25, PMM2, PCYT2, FBXO4, TYMS, NEIL2, NUP210, NAA50, EMC6, SERINC3, UCK1, LRRC41, DAP3, CCNE2, CHCHD2, KPNB1, TSKU, ACTB, MED7, RCN2, DYNC1H1, ZNF75D, TACC1, NDFIP2, ZDHHC12, EIF4E2, RPL22L1, TRIM23, CDKN2C, LNX2, MARCHF7, PTGES2, ATL3, RELCH, PPT1, SLC39A9, DSC2, TBCE, ALG14, TBL2, PEX3, LRATD2, SNRPB, CCDC6, ZNF267, RHPN2, TKT, INTS11, NPM1, RARS1, RUVBL2, SPCS1, TYK2, PSME4, RPL26, TRIM26, HCCS, RPS6KC1, ATP6V1B2, CSNK1A1, PTP4A2, WDR62, CWC22, TMEM87A, VPS11, CSNK1G3, TRMT13, IARS1, WBP11, ORC1, ZNF446, SNX18, GHR, TDP1, UQCC5, SSR1, YIPF1, NAT10, ZNF689, TRMT61A, PRKCD, ARID5B, GBE1, POFUT1, RTF2, CDC14B, BOLA3, RPS26, ZNF746, STIM2, UMPS, THAP1, UBB, CREBL2, SEC61A2, DYRK1B, UTP15, CD99, GYG1, SLC35F6, ELAC2, NSUN3, HYOU1, TMEM140, PPP2CB, PCNP, SLC35H1, CREBBP, KIN, HNRNPC, CDK1, AP2A2, ZC3H8, CBX3, SACK1D, FBXO22, CDC123, MRPL11, MYBBP1A, ACTR8, ANAPC13, FEM1A, MRPL47, DNAJA1, C11orf58, EIF5A, SDHAF2, ZNF777, B3GALNT2, LARS2, BRCC3, LACTB2, MMADHC, EED, H2AC6, PPIE, DCP2, RNF168, TET3, UQCRH, TXN, PRMT6, EXOC8, WWP2, PRRC2C, ITSN2, DDX28, ZC3H14, MIEN1, SLC4A1AP, SPTSSA, GRK4, RCHY1, IP6K2, NINJ1, TIMM23, DCUN1D5, RABEP1, LRP3, TXNL4A, HSPE1, DNAJB4, CTBP2, CCT5, SLC30A6, UBE2V2, KICS2, PCNX2, ZNF274, IFNGR1, MLEC, PUM3, MGAT1, RPS28, DDIT3, HOMEZ, DDX27, YTHDF2, SCAP, ORC2, TBC1D2, ASNSD1, CRCP, TRIM24, TMEM11, ATXN2, SDHAF3, NELFCD, TBC1D25, SLC39A10, RABEPK, NFIB, ELOB, BRIX1, COG8, KIF1C, RAP2B, ERP29, CLASP1, TASOR2, FGFBP3, MOCOS, UBE2J1, MIIP, TTC9C, ABHD17A, CST3, ANXA11, NDUFAF5, YWHAQ, SART1, TJP1, UBALD1, LRRC14, NOPCHAP1, FKBP5, DEPDC1, PTPN1, BAG3, MPRIP, NT5C2, PCBD1

Column: NIHMS2052781-supplement-5.xlsx-LNCaP_10kb_1295_QIII_genes-LNCaP_10kb_QIII_genes
Genes (1279): PWP2, LMAN2, PDPK1, DOHH, CDKL3, ASB6, TTLL12, PPM1K, TOM1L2, NSF, EXOSC2, TRMT6, SLC35E1, RMDN3, POLR2E, THTPA, BRD8, MPP2, PDCD5, APRT, PSMA7, SGPP1, AZIN1, NDUFA11, KIAA0586, NTMT1, TMEM131, ITFG1, HS3ST1, GNA11, PWWP2B, TOR1B, SUPT20H, DOCK7, CDK11A, ZHX1, BICD2, BRCA2, HPS1, TNPO3, KCTD10, ZFP41, ZNF557, PCBP2, ELMOD2, RB1, CHPT1, CNTNAP2, COA8, NFATC2IP, SLC33A1, TRIAP1, CCT6A, ARHGAP32, G3BP2, ATP8B1, SEC11A, ORMDL2, FAM204A, AKTIP, FAABTP, MMS19, TP53I3, NFE2L1, TBCB, ZNF79, TMEM141, TYW5, CTXN1, VDAC1, RANBP2, ATAD3A, GRHPR, RHBDF1, CARM1, EPS8L2, CDC20, XPO1, LZTR1, ECE2, SLBP, CALR, HM13, PLAA, AGFG1, STRN4, GRK2, PPP2R5D, NME6, PPTC7, VEZT, SLMAP, IK, AXIN1, CIAO1, ALYREF, HMOX2, PDCD2L, CAMK1, CDKN1A, FAAP24, SMS, CENPM, ENTPD7, SEL1L, LARP4, LRWD1, ST6GALNAC1, ZPR1, TMCC1, TRUB2, SCAMP3, BCAR1, SLC67A2, CHKA, LSM1, MED1, MALT1, SUOX, ENDOG, PTRH1, C19orf47, ZNF253, GNAI2, PRMT7, TADA2A, BAIAP2, MSTO1, HDAC3, CSNK1G1, RAB23, FYCO1, ZNF696, EPS15, TBC1D22A, TCP1, PHRF1, SLC9A7, ERN1, DPM1, MARCHF2, PRELID3B, ARPC3, OSER1, ELP2, LSR, WDR89, BCAS1, FICD, SNRNP70, KANK3, CDC37, MFSD1, CTDP1, DEF8, WDR70, SLC9A1, SEC24C, SNX13, TTF2, KANK2, NUPR1, ISY1, TIMM29, MATR3, EIF3K, DGKB, TIMCC, HAT1, ACTN4, PPP1R14B, HMCES, ATN1, KLHDC8B, ACBD3, RPL28, LMNA, SACK1F, ZNF786, VRK2, EID2B, CDNF, COX4I1, ANKRD13D, CAMSAP2, BRAT1, CRYBG3, GUCY1A1, TBC1D23, TNFRSF10A, SAMM50, UBQLN4, SLC43A2, MRPL4, AKAP8, IFRD2, ACSL3, H2BC5, PEX26, HCFC1, PURB, PITX1, MYL12B, YAF2, EFHD2, TMED9, RAPGEFL1, SLC30A7, AKAP1, RIPK4, SCRN3, MCAT, CNN2, SRPK1, CAPN7, FOXK2, EMG1, ZSCAN25, CC2D1A, MRPL2, AIFM2, ATG4B, CPLANE1, PITHD1, MTRES1, PPFIA3, DMXL1, NAA25, MAP9, TMEM168, NDRG3, DCAF1, SOCS4, ATP6V0E2, EPHX1, CCDC32, CYB561A3, EFCAB14, RRP12, FDFT1, UBE3B, CWC25, FKBP4, DCLRE1C, ATP6V0B, NFYC, PACSIN2, WDR3, ABCC5, ACOX1, SASH1, SNX4, RETSAT, POLR3K, STK38, MCTP2, SNRPG, ERBIN, CDC40, TMEM131L, KHDC4, HNRNPH3, CS, CLN5, HMGB3, DHODH, BCAP31, DNAJB1, UGDH, CARS2, NPTN, FEZ2, MRPS15, PPIB, PAOX, NFYA, COQ4, UQCR11, PPP3CC, PKNOX1, PCNA, PNPO, XPO4, UBR7, VPS16, BAK1, DDX21, CYB561D2, BACE1, POLR1B, ROCK2, MAFG, PHKG2, USP19, GSTZ1, SEC23B, RBM14, RFT1, DDX49, DEDD2, CDAN1, NME1, WDR12, SPRTN, POP5, SAE1, GGA3, MRPS22, AP5B1, MED31, OSTM1, SLC39A14, GOLGA1, GRWD1, CNTLN, FBXO8, NOL3, WNK1, INTS7, MED16, PSMC6, RFC2, RELA, ZNF569, GSKIP, EP400, CNPY2, TBC1D14, RFWD3, ACTR5, AP3D1, EIF4G1, CCND3, NAA15, USP1, ANAPC1, PIGW, CLN6, CDK19, ACSM3, CFL1, POLR3D, RRP15, MRPS18A, PSMD1, THSD4, CNPY3, WDR82, ELMO2, SGTA, DNAJA3, MRPS7, PKMYT1, RPUSD3, ZNF354A, TRAPPC6B, MRTO4, ATP5MF, PALS1, TUT1, ATP1B3, KDELR2, CHD8, RSPRY1, MPZL2, UBE2L3, EXOSC10, HIRA, DYNLT2B, VMA12, KIF13A, XRCC3, SART3, HERC3, POLDIP2, ZFPL1, SLC25A10, YJU2B, GIT1, CAP2, MCM6, ENOX2, NFS1, DRC9, ZBTB10, TFPT, MRPL20, SNTB2, ZNF589, YWHAZ, ZDHHC21, FKBPL, PPP1R12B, ARMC6, WDR33, COPG1, SAP30BP, C3orf62, LIN7C, UBIAD1, POLR1F, ABRAXAS2, ZFAND6, CARNMT1, MTF1, SRBD1, NT5C3B, GBP2, FARSA, DHX33, PINX1, SERTAD3, H2BC21, TYW1, ZNF598, C1orf210, CAPN13, XKR8, HGS, QRICH2, MTRF1L, SLC27A5, PCGF6, NKIRAS1, TBC1D24, BRICD5, CHUK, MAGEA12, RNF167, GFM1, TOR1A, WDR74, PCTP, PITPNB, H1-2, AGO2, CHD4, NT5C3A, ZNF641, TBC1D13, ADARB1, SUPT5H, MAPK1, WASHC3, TMEM70, CTNS, SLC4A4, PSMD3, GPATCH3, IQGAP2, NUP160, RC3H1, DRG2, EIF2B4, LDLRAD3, COA6, CCDC71, PTPRM, FCF1, BET1L, AKAP8L, UBE2F, ERLIN2, TMEM164, PSMA3, ING2, PVR, PRPF3, TRIP12, NRIP1, VAMP8, IDI1, BLOC1S2, SLC25A25, FAM120A, PER1, NCBP1, GCSH, SUFU, CAMTA2, GGPS1, POLDIP3, RRP7A, CYBC1, EIF3J, UBE2B, PDSS1, ALG12, SLC26A11, RNGTT, GID8, SLC25A16, TMBIM1, CIPC, PET100, TSEN54, APOO, GULP1, MTCL2, SMG5, MED14, AARS2, CHERP, TTC1, GATD3, ACTR3B, TMEM129, ADPRHL1, SFMBT1, SUMF2, AEN, CCDC12, ZNF385B, HMBS, ZDHHC5, ZNF708, ICAM3, HJURP, HYCC1, POLA2, ZFR, ZNF18, PPP2R3C, NUP58, FBXL18, BORCS7, TRIM37, EIF1AX, TDP2, NUDT18, GOLPH3, POLR2D, ZNF771, SYNGR2, PDLIM5, PLIN3, RWDD4, LAMTOR1, COA3, TADA3, RUVBL1, MED29, TRAF2, UFD1, FOXK1, SLX4, SELENOT, CLCC1, SUMF1, ZNF48, TRNP1, FBF1, YDJC, MTG2, MEGF8, RUBCN, CUL1, CYCS, GLCCI1, DDHD1, TRIP4, BBC3, SLC25A30, TFB2M, TMEM222, CYP2U1, PPFIBP2, GTF3C2, AP1G1, PCSK7, FBXW8, RNF146, WRAP73, PTER, UGGT1, DIS3, PYROXD1, ADAT3, MAP7, UBAP2L, VPS33B, KPNA1, THNSL1, SLC16A6, JMJD6, ALG3, SNU13, PDZD8, DCTPP1, CLU, RBM19, GPCPD1, IGHMBP2, ATP5ME, BAG2, TRPM7, SERTAD1, PSMC1, TMEM170A, GTSE1, PHF5A, BRPF1, EEF2K, DTNBP1, MICA, STXBP3, HDDC3, ALAD, ANKRD27, OAZ1, FRS2, RBM23, SPRYD4, NLRP2, KCTD2, GANAB, JTB, PTPN2, PDIA6, CXXC1, ZNF233, PACS1, EPHA6, LSG1, ARVCF, ZC3H7A, NDFIP1, KLF6, ATOSA, RANBP3L, LGR4, RBL1, C16orf46, ZNF823, MKKS, BMI1, ZNHIT3, IDE, CLK1, C15orf40, PIGU, ZZEF1, CENPL, RPF1, ARPC4, NADK, MRRF, SH3RF1, ZNHIT1, CDKN2D, PI4KA, NUDC, ADD1, NDUFAF2, COG4, UNC45A, NCOA2, SLC25A23, PPP1R35, CSE1L, NDUFC2, ARPC1A, IREB2, KIF18B, APPBP2, YME1L1, MRPS5, EXPH5, CNOT6, WDR47, RRP36, RTN4IP1, MRPS30, PTP4A1, ARL5A, ACTR1B, PICALM, SNURF, CLTB, EID2, SACS, NDUFV2, GEMIN7, WARS2, TXNL4B, PFAS, PTPRCAP, CDK5RAP1, ZNF394, FOXRED1, CPT2, DHX37, UROS, RPS6KA3, NXF1, SELENBP1, DSCC1, MEST, ZNF837, DTWD2, NCAPH, LARP4B, UBE4A, XPNPEP3, DYNC2H1, ST13, TMEM62, MIER1, PDXDC1, CBLL1, TAF6L, PILRB, EIF2B3, TMEM9B, HSPBP1, EXD2, NECAP2, EXOC3, PPP2CA, TRABD, TAF12, AGAP5, ESRRA, SLC29A1, GNL3L, HOMER2, WDR44, SERINC1, NDUFB1, SYNJ2BP, ATP6V0E1, LZIC, ABHD10, DBNL, SENP5, PSPH, B2M, RHNO1, CANX, ADAM8, LRRFIP2, SHCBP1, TRDMT1, GSR, TSPAN17, METTL8, DERL2, ASPHD1, SLIRP, ADAT1, COQ8B, RIDA, SMAP1, POLG, CHAF1A, STX5, CCDC25, ZNF551, GATC, ASL, URB2, CDCA5, PUSL1, SEC11C, DHX15, COX5A, COX14, TOLLIP, SLC26A2, ZNF140, CRELD1, MAPK8IP2, INTS1, MAP3K5, TNRC6B, BICDL1, MAK16, NR2C2AP, PLBD2, MICALL1, PHLDB3, XIAP, EARS2, SSX2IP, PEX6, BAG1, ZZZ3, CYB5A, BROX, TIMM17A, CES2, TP53RK, BSDC1, PSMD2, ACOT8, NDUFA6, YBEY, ELOVL1, ADCY9, SEH1L, MED22, MTA2, TSR1, DNASE1L1, LRRC59, TAOK2, GON7, MED9, ORAI1, IMMP2L, SAMD4B, SLC71A2, NOC2L, RBMXL1, TELO2, PARVA, ADAP2, KPNA2, HNRNPA3, DNAJB2, RNF4, POLH, ARRB1, BCKDHB, ZNF263, CEBPZ, VARS2, AGPAT3, ITGAE, PDE4DIP, BBS4, RTKN, KDM5C, ABCC1, DIDO1, DENND5B, RPL26L1, NEK6, ZBTB2, ZNF28, IDH3B, REST, MRPS25, RAMAC, CSNK2A3, ZNF529, ZNF668, DPP3, MARS2, SMARCA4, UBR1, MC1R, NOL8, SRRT, U2AF2, RAMP1, USP32, ZNF428, TRIM28, GTPBP6, DPP9, CRB3, TCIRG1, SF3A1, FAM135A, BORCS6, DDX39A, TEFM, STK40, MCM10, PEX13, SMN2, ARMC5, ALG10, MRPS17, SLC25A44, ANXA6, PRPS1, ARF1, CLIP1, UTP4, CHP1, UBE2I, SLC25A20, NR1H2, ZNF595, GADD45GIP1, HAUS8, CAD, UPF3A, ID3, ARL16, C5orf22, SRSF9, ZMAT1, KLC2, ADAM9, ARIH2, PDE3B, MED26, ZSCAN22, HMOX1, NUDT19, EXOSC5, SPPL2A, EEIG1, POLR3E, STUB1, CHIC2, MBOAT7, APOOL, TSLIG1, KCTD13, AFF1, SIPA1L3, UBL5, NAA10, RRP8, F11R, CPT1A, TIGD7, MTDH, PFDN6, UNC13B, AAK1, BORCS8, FOXO1, JOSD1, ZBTB43, FDX1, REEP5, MINDY2, COPS7A, NCAPH2, NAGA, PI4K2B, MTCH2, GNB1, MED25, ZNF432, MTIF2, TIPIN, RAB11A, HYCC2, FCGBP, ECSIT, TNPO2, FASTKD5, STK39, INCENP, BCR, HNRNPR, EMC1, PPP1CA, TFIP11, PC, TFDP1, KPNA6, AKT1S1, PIGN, HNRNPAB, ALG1, AP1M2, ENTR1, ELOVL7, PEX10, MED13, HEMK1, B4GALT2, STT3A, SH3BP2, HUWE1, ULK1, YWHAG, PLOD3, NMNAT1, SAFB2, UBE2G1, DYNC1LI1, PDE12, MFSD11, COX16, REPS1, WDR4, GTF2B, ITPA, SPNS1, HERPUD1, REXO4, PGD, RNF25, RAB8A, PPCS, RPS6KB2, SLC27A4, PEX39, RITA1, PUDP, NRBF2, FEN1, MRPS18B, AGTPBP1, URI1, PRMT5, ATP13A1, PRKACA, MICAL1, SREK1IP1, SPATA33, ARL2, EIF2B2, NAMPT, STK10, RBIS, ZBTB7A, PPP1R12A, FYTTD1, AAR2, VPS4B, PTPMT1, TRMT2A, SLC20A2, GOSR1, UQCRFS1, SFXN2, DHRS7B, HEATR5B, METTL2A, GPN3, RIMOC1, WAPL, MAX, USP37, ERLIN1, ADGRL1, PIP4P1, SLC2A8, NFATC3, ZMYND19, ENOPH1, SDC1, TMX2, RGS3, RBM28, CINP, NCDN, TTI2, MFAP3, PGLS, ANXA4, IGF1R, LEPROTL1, VPS26A, TASP1, TKFC, AP5S1, DAGLB, AGAP4, POLR2G, RARS2, PSENEN, EP300, H4C8, GMEB1, HAPSTR1, PWP1, PASK, GATA6, FAIM, SNX19, ESRP2, ZBTB45, TPD52L2, RNF19B, MGAT4B, POM121, SLC66A1, FHOD1, TANGO2, NUP205, SRSF1, NOP58, U2AF1, MIGA2, ZNF75A, INTS9, MAP3K7, FOCAD, IQCN, DHRS4L2, POLR2A, TPGS1, POM121C, TNRC18, C19orf25, NBPF1, ZNFX1, SLC25A19, FUS, GTF3A, RANBP6, SHROOM2, EAPP, EIF3A, PPRC1, B4GALT1, EMC10, PITRM1, SPTY2D1, C19orf12, IMP4, EEF2KMT, QRICH1, WDR77, YY2, POGLUT1, PSMB2, PTCD3, PIN1, NPIPB4, DNAAF2, SHROOM1, CMC2, MAN2A2, DHCR7, UBE2Z, ZNF229, KRR1, SHB, BCL7B, LIN54, PPM1H, ST7L, SDAD1, MYDGF, TAF13, CFAP68, TICAM1, PSEN2, ELP6, MRPL41, TIPRL, ZNF440, KATNB1, SS18L2, TAF3, TMA7, HNRNPU, ABCA3, PNKD, PIK3R2, DHRS4, ADCK5, MYO5C, SYNCRIP, LSM10, STX18, SNRPC, HRAS, RAB3IL1, MAU2, UEVLD, BMPR1B, PRDX3, KIF24, RNF11, MPV17L2, DDA1, ZCCHC10, PYCR3, ITGB5, TMEM86A, MELK, PRPF19, TMEM184B, HGH1, C6orf132, ZMYM4, SKIC2, COMMD4, ATF5, ABHD12, PARS2, ZNF526, TRA2A, RIPOR1, NVL, MANEAL, NDUFAF8, RBMX, HNRNPM, PIAS1, XRCC6, CRAMP1, RNF40, MEN1, SNX1, UVRAG, HAUS1, TEP1, ISCA1, C5orf34, TOMM22, TBCD, STXBP4, GPS1, SAR1B, CPD, ZCCHC14, UCHL3, TMEM79, PTS, TIMM22, TM7SF3, SELENOM, GNA12, NDUFB5, GDPGP1, ZNF714, FOXRED2, MRGBP, YWHAB, ESS2, MBD2, AGPAT5, MEAF6, SPATA20, LIMK2, MLX, SNX3, ADGRG1, NCOR1, USP39, PPP2R2D, INTS12, PRR14L, AGAP6, ATP5PF, COPS2, FRMD8, GRK6, DOT1L, YIPF2, INPP5K, SAMHD1, TMEM192, ALG2, SPA17, LDLR, DDRGK1, SLC25A32, EWSR1, VAV2, RECQL4, PSMD8, SMCHD1, BANP, RFX7, ATP5MG, MESP2, ATXN7L1, ZBTB16, PAK2, MRPL42, PTGFR, PTDSS2, MIX23, NUDT16, ZCCHC7, OGG1, BIN1, FAM3A, OSBPL3, CAPNS1, RDH13, B4GALT7, MCM8, PSPC1, NUP43

Column: NIHMS2052781-supplement-5.xlsx-LNCaP_10kb_975_QIV_genes-LNCaP_10kb_QIV_genes
Genes (965): BNIP3, ZSCAN32, MNX1, DTNB, DNAJC14, ATG10, SIRT3, EHF, ERMARD, MSANTD3, CLGN, TXNDC15, PNISR, RAPGEF2, MTARC2, PKIB, MIB1, LY6E, SCFD1, ANKRD9, ZNF669, PHOSPHO2, CKS2, KHDRBS1, LHPP, FCHSD2, STX16, IFT20, LIG3, VSIG10, NUCB1, GFOD2, CIDEB, NIT2, SCFD2, XPOT, PIGO, STAM, HAGHL, CCDC34, VCF1, DEDD, CRIPT, TMEM143, XRCC2, ABRAXAS1, SIM2, CORO7, YIPF4, RAB17, FAM117A, UBA5, TMEM65, AMD1, CPNE1, RPLP0, ZNF808, RAPH1, POMT2, ZNF658, RAD21, CD164, ZNF764, ITGB3BP, USF3, OTUB2, CTBP1, ZNF614, TMPO, POLR1E, ZSCAN18, SSRP1, DNAJC19, CEP97, PALB2, TMEM45B, TRIM8, FAM162A, VPS29, P4HA2, SLFN5, ME1, CDIPT, RNF135, OVOL2, DYNLT1, HEATR1, CRYZ, AVPI1, VCPKMT, AKAP17A, ZNF677, DDX11, LUC7L, FBXO28, STX17, RNF130, H2AZ1, ARL1, ZNF138, ACP3, KBTBD7, GCNT1, PGGT1B, CPSF6, TBX1, CARS1, SF3B6, ZNF776, ATF7IP, GK5, CNIH1, DNAAF4, CCNH, ZNF468, GLT8D1, BDP1, PIGX, ZSCAN2, ZNF7, SPC25, C2CD3, CHMP4A, RAD23A, SAR1A, RPL10, SERINC2, MAPK9, RBM4, E2F6, CCS, CDC25C, NF1, IARS2, STK16, TCFL5, ZNF234, PRRG1, PACS2, CTPS2, ROMO1, HOXC13, GINS2, OST4, ZNF419, KRABD4, CCDC7, RASSF3, PIK3CB, RALGPS2, DTL, KLHL22, RNPEP, ERCC1, VGLL4, TMEM25, PGGHG, TESK2, GINM1, RPS2, RPIA, EVA1B, AP1G2, BRCA1, RAD51D, TRIM44, POLR2J, DDX55, SPG21, TMEM177, RILPL1, ZBTB6, MOK, TRPT1, PTPN14, MED8, CDKN1B, RBM41, ENGASE, EHD3, PHACTR4, OGT, GM2A, C1orf35, DEGS1, APMAP, XBP1, PHF12, COP1, TSTD1, MGME1, NCBP3, TAF7, SMAD2, ATXN7, CSDE1, BPNT1, TARS2, ZFP36L2, ZYG11B, ABCC10, CHRNA5, GDF11, CARD14, TDRP, SMARCC1, BIN3, LRFN1, PRDX4, ACAA2, ALDH6A1, MORF4L1, BCL7A, SNAPC3, KLHL27, BKGD, METTL22, MSH3, SUMO3, PIP4K2B, CENPC, KIF2C, ERCC3, SPTLC1, KATNA1, ZFP62, SLC29A4, PRR13, ELK4, ESCO1, RBM39, CCP110, USP25, PACC1, C20orf96, NUP107, RUSC1, INPP5B, NICOL1, NFRKB, GNG12, ODF2, ATPAF2, CERS5, PPARA, PPP4R3B, DDX59, RLIM, ODF2L, YWHAE, SUPT7L, STX12, SLC39A4, CXorf38, SLC41A1, ZNF644, EPCAM, PRR5, DARS2, DOP1B, PICK1, TEX2, GNPTAB, GPRIN2, MMEL1, ZBTB8A, SNRPD3, NCAPG2, ZNF343, MYEF2, NUSAP1, OSBPL1A, ZNF587, TUSC3, MED12, RNF114, AGPAT1, VPS45, ACOT11, TMEM234, SRD5A1, SLC17A5, TMEM8B, ZRANB2, AGK, KLHL12, THAP8, FITM2, FBXO25, TMUB2, KNOP1, KLHL17, GNL1, NFAT5, N4BP3, TRMT2B, CLK2, ZNF525, RUSF1, MYNN, LAMTOR3, SCD, ZFP28, PPARD, POLR3H, CEP250, RBM4B, SMARCC2, PPA2, PMS2, KLHL2, GOSR2, RFC4, SMARCD2, PGAP2, CEBPZOS, AKR7A2, TIMM10B, PTPN6, GINS4, SFT2D2, NDUFA7, RNF5, SAPCD2, SNX27, AHI1, COMMD1, ZBTB25, TSLIG3A, TMCO6, TRIM16, MSI2, DYNC1LI2, ALKBH4, NEURL1B, CMTM4, SRPK2, ATXN1L, NCKAP1, TTC39C, GLA, STRN, TMEM205, ZNF891, DECR1, MTF2, G6PC3, FANCC, ZNF609, ZNF701, SLC7A6OS, EIF3D, FBL, C12orf76, ZNF766, NUP133, RABL3, PHYH, HILPDA, WIPF2, TUBGCP6, ZNF207, MANSC1, PPP6C, FAM20B, SMYD4, NPIPA7, BCL7C, OTULIN, MAP3K6, TMEM150A, LRRC75B, ZNF605, TRIT1, RTL6, DRC4, RNF14, NDUFB10, MCTS1, GSE1, DNAJC5, CCDC112, BICD1, PAN2, TC2N, ZNF554, RDM1, ZBED1, VPS26C, KDM6A, NUP37, CDR2L, SLAIN1, RALGDS, PRKAA1, ZNF415, BNIP2, METTL5, PCSK6, PANK4, RNASET2, PSMB4, UTRN, WDR11, PRKACB, RRAS2, CKLF, SUMO1, C5orf63, LRP12, TEAD3, SNX9, ETFDH, PPIL3, KMT2C, TSC22D4, YARS1, RPH3AL, NT5DC1, TMEM63A, SULT1A1, CDK2AP1, TRIM56, RPS18, GPSM1, DEK, TUT4, CEP70, MIGA1, CALCOCO2, YLPM1, DVL1, PLGRKT, PAIP2, TMEM87B, KIFC2, PRC1, SRCIN1, VPS41, LRP6, SLC38A6, CENPQ, TFB1M, CDK14, TANC1, CENPK, TTC39B, DEPTOR, GCFC2, LZTS3, DDX19B, TTC39A, RANBP10, GTF3C3, GXYLT1, HPRT1, SMARCAD1, CLDN7, LRP11, TARBP1, SLC45A3, SDR39U1, CCNB2, LRRC8E, CNNM3, FRG1, CHD3, CMTR1, VTI1A, NUDT21, MPND, IL17RC, BRI3BP, SF3B1, SIX1, APPL2, ZNF197, NBPF20, SLC49A3, CGREF1, CDC73, SPINT2, ELF2, ZBTB22, NKAPD1, USP4, MTX3, ARHGEF16, IFT74, KIFBP, SIKE1, PLAAT3, CLDND2, CORO2A, SPECC1, ARFGAP3, ANKRA2, ABR, BORCS5, FERMT1, C22orf39, LRRC57, DCP1A, SNX33, MPDZ, PRR15L, GGCT, TM9SF2, PDIA5, ZNF738, DGKE, NDUFA13, CEP89, USP36, METTL27, EIF3C, OSBP2, BICDL2, PDP2, TCF3, ZCCHC17, PHF20, RAD17, WDR45B, METTL23, NAXE, YEATS2, CIP2A, TEAD4, ENOSF1, ARMC1, PIAS2, TCEA1, FUBP1, PPP1R21, HSDL1, SNX25, POLK, FBXL4, AUH, PRMT9, RNASEH1, DDX18, PYCR1, SHISA5, EZH1, SPTBN2, RSBN1, RNF181, BOD1L1, RNF138, BTBD9, SNX8, NPAT, PHKA2, METTL3, PPP2R2C, PXK, ZNF189, TMED7, KHNYN, ARFIP1, ZNF880, GLG1, EVC, PNKP, FBXO44, SLC25A35, SDHC, KCTD18, OTULINL, TSEN2, SOCS7, GPBP1L1, PRR12, SPOPL, ZNF782, ZNF254, MPI, PRUNE1, RAB2B, PPIG, ERBB3, MEX3D, PIK3C2A, PPP3CB, MRE11, PHLPP1, ENTREP3, CD47, KBTBD4, TMEM161B, MOAP1, MCM9, QTGAL, RRM2, DNMT3A, HACE1, SBF1, PREPL, ZNF791, STMP1, MOB1A, ANO8, ILF2, BTF3, PIP5K1A, MAP2K6, TTLL1, CHST12, TAMM41, PTP4A3, SETD7, PRIM1, CXCL16, SUV39H2, ZNF384, POLD1, RSRC2, BICRAL, PURA, POFUT3, CAMKK1, PPP1R15B, MTA3, SRRM2, NDUFB8, ZSCAN16, DHRS13, GRTP1, BTNL9, TMEM268, ACLY, TUBGCP4, PDK3, RBM12B, TBC1D30, RPSA2, KLHDC3, ARSG, RNPS1, SARM1, TMEM245, CNST, PDXK, SIRT5, BCL2L2, SMN1, DRG1, FANCG, PROM2, ATAT1, ZNF524, SIRT2, MIF4GD, SPATA2, CHFR, PEX11G, CENPE, GET1, PCLAF, PRR11, IGF2R, BTN3A2, FAAP20, AMOTL2, CTU2, CYSTM1, CNOT1, PDZRN3, GTPBP1, DDX6, TMED10, TMSB10, MAGOH, CMPK1, STYXL1, PPDPF, ARF3, EPHA10, UAP1L1, UAP1, FBXL20, PTGR2, DNAJC18, ADCY3, VIPR1, GSTT1, MAP2K5, BLOC1S3, LRRC37A2, RNF207, IDH2, RABL2B, MAVS, RBM6, CSNK1G2, BRI3, TERF1, BUB1, GGA2, TMA16, RNF214, SS18L1, FAM222B, ACVR1B, UMAD1, ZFP30, AP3M1, ATPSCKMT, RAD54L, USP49, OCLN, UBE4B, WDFY3, CENATAC, SNAP47, MARK3, DUSP22, NTAN1, GYG2, PLEKHA8, ABHD14A, MSL1, FKBP14, UPF2, ZNF618, SLC38A2, CENPU, ZNF12, SLC35A3, PATL1, FLYWCH2, RPL13A, VHL, RPE, SNAP23, IDUA, ANKS3, PRRC2B, YY1AP1, PDCD7, PAWR, B4GALT5, UXT, NSD3, NUP35, USP3, GTF2H5, RAB3GAP2, TPI1, PELI3, ZC3H11A, FAM120C, NDEL1, SHPK, ZDHHC8, ANKRD39, ANXA7, ZNF160, ETHE1, ZDHHC16, DEPDC1B, CDH26, CARF, RDH11, NRSN2, TRRAP, APBB3, NQO2, ZNF681, RPS6KA5, LYSET, ARL13B, ZNF562, WASL, UBE2E1, TTYH3, TLE5, PROSER1, ADGRG6, ECT2, DPCD, TSNAX, SLC16A7, TVP23B, CD9, RWDD2B, DLL3, ATRAID, APPL1, CABLES2, LINS1, KLHL9, ZFYVE16, ZNF552, KLHL7, CRYZL1, MKS1, CBX4, CSNK1D, UBA2, ZNF586, SGO1, CKS1B, NDUFA5, MAPKAPK3, MOB3C, KDM5A, ZNF76, IER3IP1, LDB1, GPR63, RANBP9, HNRNPUL1, MAST3, LASP1, TAF5, KIF23, TIA1, FAM149B1, P4HTM, TOM1L1, UBE2D2, RNF223, DTD2, EGF, PRPF40B, KMT2D, CILK1, PIGM, ZNF772, ZBED5, TBC1D9B, ARSB, TCTN2, NFXL1, ANGEL1, FUCA1, ZNF320, PCMTD2, POLL, CDK7, CBX2, SNX12, SCAMP5, FUOM, ROBO3, LMBR1, RNF139, LRP8, DCUN1D4, ORMDL3, NSUN6, MVB12A, CDK13, PRP4K, MT2A, MARCHF6, ZNF765, ZNF680, HSD17B11, LRRC58, MZT2A, ZCCHC4, SFXN4, RNF34, C2orf68, NUMBL, DDX50, NAA35, BPTF, PHF13, NIPSNAP1, ENSA, NARS2, UBQLN2, MEAK7, PLEKHA3, ZNF417, CWF19L2, RTL10, BOK, CREB3L4, NUCB2, TMEM135, RGP1, DENND4B, EIF2AK4, ZNF362, COPA, CTC1, RUFY2, ZNF146, DLG1, RILPL2, SNRPA1, D2HGDH, FAM227A, RASEF, RAB6A, TAF5L, DEAF1, TRMT11, CREB3, TRPM4, ETV1, TMEM39B, GBA1, GON4L, WDR73, UBQLN1, CADM4, COMMD7, CAPN2, PTPN9, NAALADL2, MAPK14, SLC9D1, RPL23A, GAREM2, NCOA6, ZNF236, PSMG4, IMPDH2, ZCRB1, SLC19A2, ALDH3A2, FAM174B, H1-0, SKA2, JUNB, THAP11, RAB3GAP1, TFAP4, PRRG2, CSTPP1, GALNT11, DNAJC17, CAMKK2, NECAB3, MBTPS2, CREB1, SNTA1, ZBED4, HINT3, POLR3C, DPM3, SLC35E2B, USP21, CYP20A1, KIAA0753, MYH10, HECTD1, PROSER2, POLD3, SPIDR, ERCC6L2, MEF2D, ADCK2, PLXNB1, ZNF865, DYM, COG5, DPH7
